Gene lists read by software from the paper's tables and supplementary files (Rummagene). Names were converted to human gene symbols, whatever the organism studied; row order is not kept.

Genes (7): ACTA2 FST RFX7 ACTN2 HIF1A RPL22L1 SP140
Column: 1297-9686-45-25.nxml--Gene
Caption: describing the primary actions of RNASE5 as well as interactions with other proteins (e.g. [3**1**)  RNASE5 pathway gene set and characteristics of the different SNP regionsACTA2ACTN2FBLN-1FSLP-3FSTHIF1PLEC2RFX7RNASE4/5RPL22L1SP140Total nb SNP

Paper: PMC3733968
